Paper: PMC6854708 (part 2 of 17)
Source: Rummagene, which extracts columns of genes from supplementary tables. Genes are given as human symbols even where the study used another organism, and not in the table's order.

Column: 12920_2019_586_MOESM8_ESM.xlsx-gene_by_patient-Unnamed_27
Caption: different sizes of differentially expressed genes for different patients (Fig. 4a and Additional file **8**)  Additional file 8: Table S7. IDASeq analysis
Genes (25): SLCO1B1, ATRNL1, SACK1B, MCTP2, LAMA2, CHODL, OLFML2B, CRISP3, TFR2, ASPN, SERPINB2, ADAM12, WFDC2, F2, IGFBP3, PCK1, PGAP4, SCGN, A1BG, LTBP1, RYR2, ISLR, SLC22A31, GRTP1, MOXD1

Column: 12920_2019_586_MOESM8_ESM.xlsx-gene_by_patient-Unnamed_28
Caption: different sizes of differentially expressed genes for different patients (Fig. 4a and Additional file **8**)  Additional file 8: Table S7. IDASeq analysis
Genes (26): MGAM2, PDGFRA, COL14A1, GREM1, MT1G, DUOX2, HSD17B13, ARHGAP45, ABCA6, FGFR3, S100A14, SGCD, CXCL12, UGT3A1, RAB25, HAL, MMP19, STX3, NLGN1, AGMO, CCN1, DUSP4, MMP11, INHBB, MOXD1, SCGN

Column: 12920_2019_586_MOESM8_ESM.xlsx-gene_by_patient-Unnamed_29
Caption: different sizes of differentially expressed genes for different patients (Fig. 4a and Additional file **8**)  Additional file 8: Table S7. IDASeq analysis
Genes (25): UNC5CL, AKR1D1, PAQR8, RTP3, GAS1, COL14A1, EPS8L3, UGT2B11, MXRA5, ANGPTL8, PLG, ISG15, CAPG, TMC5, PLTP, IL1RAP, BHMT, TERT, CDH6, CNTNAP2, CTHRC1, FBN1, HAL, CLDN11, ASPN

Column: 12920_2019_586_MOESM8_ESM.xlsx-gene_by_patient-Unnamed_30
Caption: different sizes of differentially expressed genes for different patients (Fig. 4a and Additional file **8**)  Additional file 8: Table S7. IDASeq analysis
Genes (25): SLC27A2, HAMP, CCL20, SUSD4, SNCAIP, REG3A, C1QA, HSPA13, CNN1, BEX1, CILP, HAO2, ADPRHL1, RAMP3, AQP9, CPLX2, C6orf141, ATP13A4, ANGPTL2, AGR2, HMCN1, KLF5, FAM110C, VWF, GPAM

Column: 12920_2019_586_MOESM8_ESM.xlsx-gene_by_patient-Unnamed_31
Caption: different sizes of differentially expressed genes for different patients (Fig. 4a and Additional file **8**)  Additional file 8: Table S7. IDASeq analysis
Genes (25): MISP, SPTBN2, THRSP, ADAMTS2, LOX, LIF, CYP4F3, ST14, SLC25A18, PCK1, LRRC17, DAAM2, NEBL, SLC25A29, EDIL3, FUT2, ROBO1, TM4SF20, FGF7, ATF5, JCHAIN, MYOM1, CPS1, MAGEA1, INHBA

Column: 12920_2019_586_MOESM8_ESM.xlsx-gene_by_patient-Unnamed_32
Caption: different sizes of differentially expressed genes for different patients (Fig. 4a and Additional file **8**)  Additional file 8: Table S7. IDASeq analysis
Genes (24): CD163, AKR1B10, A1BG, ACP5, TUBA4A, ORM1, DPT, AKR1C4, MT1E, IGF2, ADTRP, COL6A3, SLC37A2, MTMR7, LOX, OLR1, CXCL2, DNAH1, HPR, CCL8, SDK2, LAMA1, GFRA1, CSTA

Column: 12920_2019_586_MOESM8_ESM.xlsx-gene_by_patient-Unnamed_33
Caption: different sizes of differentially expressed genes for different patients (Fig. 4a and Additional file **8**)  Additional file 8: Table S7. IDASeq analysis
Genes (24): ZNF728, SPINK4, CHRDL1, CYP2B6, CXCL9, MAGEA10, SEMA3C, ANKRD65, AEBP1, SAA4, GREM1, ELAPOR2, CYP8B1, FGFR2, AKR1D1, NFASC, ZNF395, COL1A2, GSTA1, DPYS, SEMA6D, DUOXA2, KRT7, ASNS

Column: 12920_2019_586_MOESM8_ESM.xlsx-gene_by_patient-Unnamed_34
Caption: different sizes of differentially expressed genes for different patients (Fig. 4a and Additional file **8**)  Additional file 8: Table S7. IDASeq analysis
Genes (24): FSTL4, SLC11A1, MAL2, PLPP2, ZNF596, EDIL3, FLRT2, ITPR3, ITLN1, SPP2, CD109, SLC25A12, FBLN5, COL16A1, LOXL2, DMBT1, CDH11, TPM2, THEM6, EGF, C8G, SAA4, CXCL9, ZNF208

Column: 12920_2019_586_MOESM8_ESM.xlsx-gene_by_patient-Unnamed_35
Caption: different sizes of differentially expressed genes for different patients (Fig. 4a and Additional file **8**)  Additional file 8: Table S7. IDASeq analysis
Genes (23): SLC16A9, TRPM8, SULT1E1, ADRA1A, EVPL, GBP2, TRPC4, MLLT11, SLC6A6, GABRA2, LRIG1, MUC5B, IGLL5, SULF1, COL5A3, GFRA1, ADAMTS12, CHAD, GRB14, THBS1, LEPR, GSTA1, GBP5

Column: 12920_2019_586_MOESM8_ESM.xlsx-gene_by_patient-Unnamed_36
Caption: different sizes of differentially expressed genes for different patients (Fig. 4a and Additional file **8**)  Additional file 8: Table S7. IDASeq analysis
Genes (24): IL7R, UNC13C, RARRES2, IGFBP5, GALNT3, JCHAIN, SLCO1B1, CARD11, C7, COXFA4L2, A1BG, HSD17B13, PCLO, COL26A1, VWCE, ACOT12, ELMO1, CAVIN1, MUC3A, LRP8, SSX3, ARFGEF3, FCGR2B, CNTN1

Column: 12920_2019_586_MOESM8_ESM.xlsx-gene_by_patient-Unnamed_37
Caption: different sizes of differentially expressed genes for different patients (Fig. 4a and Additional file **8**)  Additional file 8: Table S7. IDASeq analysis
Genes (24): COL1A1, PLCXD3, FMO4, ZNF320, ALDH1L1, MUC20, RAMP1, NCOA6, SSX1, TKFC, HPX, GPLD1, OLR1, SLC3A1, SPTBN2, TEX11, RGS1, CES3, PRG4, MXRA5, MISP, IL7R, PLSCR5, HPR

Column: 12920_2019_586_MOESM8_ESM.xlsx-gene_by_patient-Unnamed_38
Caption: different sizes of differentially expressed genes for different patients (Fig. 4a and Additional file **8**)  Additional file 8: Table S7. IDASeq analysis
Genes (23): ACP3, CDH11, SOCS3, NIN, GCGR, ANGPTL3, ACTN2, LTBP2, MT1H, STAB2, CCDC80, S100A8, KLF15, ADAMTSL3, MACC1, MAGEA1, AEBP1, SERPINA11, PON1, CCDC3, SAA1, ARHGEF38, CYP3A7

Column: 12920_2019_586_MOESM8_ESM.xlsx-gene_by_patient-Unnamed_39
Caption: different sizes of differentially expressed genes for different patients (Fig. 4a and Additional file **8**)  Additional file 8: Table S7. IDASeq analysis
Genes (22): RND1, FNDC1, ACTA2, SCUBE1, SERPINI1, SEMA6C, SDS, NAA11, SLC6A19, AGXT, CDH11, CFHR2, FTCD, SPARCL1, PDE1A, SLC6A8, TMEM45B, MMP19, TMEM132A, S100A14, PON1, HMOX1

Column: 12920_2019_586_MOESM8_ESM.xlsx-gene_by_patient-Unnamed_40
Caption: different sizes of differentially expressed genes for different patients (Fig. 4a and Additional file **8**)  Additional file 8: Table S7. IDASeq analysis
Genes (22): CHRDL1, TSPAN8, SVEP1, LAMC3, CTTNBP2, SLCO1B1, DAO, CDH13, CFTR, CCN2, NAV1, ACSF2, LECT2, IFIT2, CLDN7, ENPP7, CD163L1, ACP3, GALNT5, GATA6, MEP1A, PFN2

Column: 12920_2019_586_MOESM8_ESM.xlsx-gene_by_patient-Unnamed_41
Caption: different sizes of differentially expressed genes for different patients (Fig. 4a and Additional file **8**)  Additional file 8: Table S7. IDASeq analysis
Genes (22): COL5A2, SEPTIN6, ITGAX, AQP9, SPART, APLN, GREM1, DNAH6, ABCA9, HK2, FMO2, EFNA1, HPD, GTSF1, SLC51A, SULT2A1, HOXA10, UGT2B10, FAP, ACKR2, FXYD3, SLC3A1

Column: 12920_2019_586_MOESM8_ESM.xlsx-gene_by_patient-Unnamed_42
Caption: different sizes of differentially expressed genes for different patients (Fig. 4a and Additional file **8**)  Additional file 8: Table S7. IDASeq analysis
Genes (22): APLN, ART4, LUM, CCDC183, DKK1, SEPTIN6, CLDN11, S100A6, JCHAIN, ANO1, COL6A2, ABCB1, PROC, IP6K3, AKR1C4, PCDHGA4, RET, PPP1R3C, AGXT, KRT23, SLC44A4, ALDH1A3

Column: 12920_2019_586_MOESM8_ESM.xlsx-gene_by_patient-Unnamed_43
Caption: different sizes of differentially expressed genes for different patients (Fig. 4a and Additional file **8**)  Additional file 8: Table S7. IDASeq analysis
Genes (22): EMP1, INHBA, F2RL1, RNF17, WNK3, MSC, SLC2A5, ABCA8, TMEM178A, SLC22A31, KRT7, SULT1C4, COXFA4L3, ZNF275, LTBP2, COL5A1, ACSL6, PLCL1, NFASC, STXBP6, FAT4, IGF2

Column: 12920_2019_586_MOESM8_ESM.xlsx-gene_by_patient-Unnamed_44
Caption: different sizes of differentially expressed genes for different patients (Fig. 4a and Additional file **8**)  Additional file 8: Table S7. IDASeq analysis
Genes (21): HSD3B1, FBXO43, SEPTIN14, TTPA, SLC1A2, VWF, CFH, PAGE1, TUSC3, EPHA3, MGAM, TAT, TMPRSS3, CATSPERB, LOX, GLI3, F13B, SLC10A1, HSD17B13, SPECC1, PDE7B

Column: 12920_2019_586_MOESM8_ESM.xlsx-gene_by_patient-Unnamed_45
Caption: different sizes of differentially expressed genes for different patients (Fig. 4a and Additional file **8**)  Additional file 8: Table S7. IDASeq analysis
Genes (21): GEM, CMYA5, KRT7, MME, ITIH5, JPH1, ST6GALNAC1, ACTG2, ACE2, CYP8B1, SLC38A4, CTRB1, DEFB1, FRAS1, SLC11A1, NDN, FGF21, GAST, FBN1, NDRG4, PDGFRB

Column: 12920_2019_586_MOESM8_ESM.xlsx-gene_by_patient-Unnamed_46
Caption: different sizes of differentially expressed genes for different patients (Fig. 4a and Additional file **8**)  Additional file 8: Table S7. IDASeq analysis
Genes (19): SLC11A1, TP53INP2, ADAMTS12, TENT5C, HSD17B6, AFM, XPNPEP2, KLHL13, SLC28A2, COL4A3, RASSF9, MUC20, ID4, PDGFRA, ZNF717, IL4I1, FGF12, COXFA4L3, TGFA

Column: 12920_2019_586_MOESM8_ESM.xlsx-gene_by_patient-Unnamed_47
Caption: different sizes of differentially expressed genes for different patients (Fig. 4a and Additional file **8**)  Additional file 8: Table S7. IDASeq analysis
Genes (21): SERPINI1, SLC6A8, TSPYL2, SEMA3C, ADAMTS2, TMPRSS6, ORM2, COXFA4L2, COL11A1, XYLB, KRT15, ARRDC4, EGR1, AGTR1, DCN, EHF, BEX1, EFNA5, COL5A2, FNDC1, PAQR5

Column: 12920_2019_586_MOESM8_ESM.xlsx-gene_by_patient-Unnamed_48
Caption: different sizes of differentially expressed genes for different patients (Fig. 4a and Additional file **8**)  Additional file 8: Table S7. IDASeq analysis
Genes (20): MMP7, COL12A1, CYP2E1, PABIR2, TMPRSS11E, UGT1A7, TRPS1, ASB9, SOCS3, PTPRD, S100A9, SVEP1, HR, PPP1R1A, PTPRH, HAND2, DCAF4L2, MT1G, SCAND3, KCNC2

Column: 12920_2019_586_MOESM8_ESM.xlsx-gene_by_patient-Unnamed_49
Caption: different sizes of differentially expressed genes for different patients (Fig. 4a and Additional file **8**)  Additional file 8: Table S7. IDASeq analysis
Genes (20): TTLL2, CTBP2, ANXA3, SLIT2, LXN, SYT15, SFRP4, CILP, HPX, BTG2, IGFBP2, BPHL, BEND4, FGF11, MYH11, KLF4, ADAMTSL2, FDCSP, GBP7, DTX1

Column: 12920_2019_586_MOESM8_ESM.xlsx-gene_by_patient-Unnamed_50
Caption: different sizes of differentially expressed genes for different patients (Fig. 4a and Additional file **8**)  Additional file 8: Table S7. IDASeq analysis
Genes (20): INHBE, CYBA, CDH11, CA12, ITGAE, GUCY1A1, OLFML3, FST, MLXIPL, HS6ST2, LRRTM4, S100A6, ERV3-1, MARCO, SPATA31H1, SST, SPARCL1, HGF, FCN1, JUP

Column: 12920_2019_586_MOESM8_ESM.xlsx-gene_by_patient-Unnamed_51
Caption: different sizes of differentially expressed genes for different patients (Fig. 4a and Additional file **8**)  Additional file 8: Table S7. IDASeq analysis
Genes (19): GPC5, TGFA, COL6A1, AHNAK2, F2R, RAB37, MRNIP, TENM1, IGFBP1, UGT2B4, SAMD5, DCN, TNC, AMDHD1, ANK3, ACTG2, GSTO2, AFM, ZNF468

Column: 12920_2019_586_MOESM8_ESM.xlsx-gene_by_patient-Unnamed_52
Caption: different sizes of differentially expressed genes for different patients (Fig. 4a and Additional file **8**)  Additional file 8: Table S7. IDASeq analysis
Genes (19): GPNMB, LPCAT1, GSTA2, GJB1, GLYATL1, SYNPO2, ITPR3, PCLO, S100P, F13B, ADCY1, ZNF667, ANGPT1, FCRL5, AKR1C1, KCNK1, ALDOB, MMP7, LAMA4

Column: 12920_2019_586_MOESM8_ESM.xlsx-gene_by_patient-Unnamed_53
Caption: different sizes of differentially expressed genes for different patients (Fig. 4a and Additional file **8**)  Additional file 8: Table S7. IDASeq analysis
Genes (19): MYO6, GJB7, ABCG8, ZNF331, NAV2, APCS, MAGEA6, SLC14A1, BDH1, F9, CYP2C8, COL6A2, SCGN, ACSM2A, THBS2, MYO18B, CLDN3, CYP3A4, CD52

Column: 12920_2019_586_MOESM8_ESM.xlsx-gene_by_patient-Unnamed_54
Caption: different sizes of differentially expressed genes for different patients (Fig. 4a and Additional file **8**)  Additional file 8: Table S7. IDASeq analysis
Genes (18): ASPN, DCUN1D2, APOC3, MMP9, COL1A1, PTPRE, NPC1L1, SHANK2, ADGRL1, TAT, SLC16A3, LGALS4, HHIP, CLDN6, FETUB, MGP, PLIN5, CAPN6

Column: 12920_2019_586_MOESM8_ESM.xlsx-gene_by_patient-Unnamed_55
Caption: different sizes of differentially expressed genes for different patients (Fig. 4a and Additional file **8**)  Additional file 8: Table S7. IDASeq analysis
Genes (17): ATF5, ZNF726, TRIM50, FBLN2, MGAM2, SYNPO2, PTGDS, ITIH5, CLRN3, CATSPERG, MMP1, ATP10B, PPOX, NR4A3, MFSD2A, COXFA4L3, TMPRSS6

Column: 12920_2019_586_MOESM8_ESM.xlsx-gene_by_patient-Unnamed_56
Caption: different sizes of differentially expressed genes for different patients (Fig. 4a and Additional file **8**)  Additional file 8: Table S7. IDASeq analysis
Genes (18): ENPP1, MISP, HDGFL3, FLRT2, KIF5C, TMPRSS2, ZNF711, ADGRV1, UGT1A10, PTGFR, THBD, FBN1, FOSB, IL22RA1, SYNPO2, CADM2, F2RL1, EPO

Column: 12920_2019_586_MOESM8_ESM.xlsx-gene_by_patient-Unnamed_57
Caption: different sizes of differentially expressed genes for different patients (Fig. 4a and Additional file **8**)  Additional file 8: Table S7. IDASeq analysis
Genes (18): GEM, C1QTNF1, SATB2, TMEM45A, G6PC1, DAO, CPN2, ABCA8, TM4SF5, FLRT2, UGT2B11, MMP2, FGB, ENTHD1, ATRNL1, HK2, ACSM2B, FZD6

Column: 12920_2019_586_MOESM8_ESM.xlsx-gene_by_patient-Unnamed_58
Caption: different sizes of differentially expressed genes for different patients (Fig. 4a and Additional file **8**)  Additional file 8: Table S7. IDASeq analysis
Genes (17): SLC12A2, ANTXR1, PKLR, EMILIN1, JAG1, PPFIA4, FMO5, VGLL3, ITGAX, IP6K3, SPIN4, C3orf52, FLRT2, KITLG, SLC17A2, SFRP4, IGLL5

Column: 12920_2019_586_MOESM8_ESM.xlsx-gene_by_patient-Unnamed_59
Caption: different sizes of differentially expressed genes for different patients (Fig. 4a and Additional file **8**)  Additional file 8: Table S7. IDASeq analysis
Genes (17): XKR4, CLDN7, TTLL6, DHCR7, CYP2C8, HBB, TAGLN, GYS2, GOLM1, SERPINA12, COL8A1, MEGF6, IGLL5, PDE3A, RAB11FIP4, F12, ESM1

Column: 12920_2019_586_MOESM8_ESM.xlsx-gene_by_patient-Unnamed_60
Caption: different sizes of differentially expressed genes for different patients (Fig. 4a and Additional file **8**)  Additional file 8: Table S7. IDASeq analysis
Genes (18): PCDHGA2, MUC6, MMP8, SSUH2, F9, SLC44A5, BGN, HMGA2, CFHR5, CNKSR3, C1orf116, ITGBL1, ADAMTS16, ITGA3, ADAMTS12, BICC1, FKBP10, BCHE

Column: 12920_2019_586_MOESM8_ESM.xlsx-gene_by_patient-Unnamed_61
Caption: different sizes of differentially expressed genes for different patients (Fig. 4a and Additional file **8**)  Additional file 8: Table S7. IDASeq analysis
Genes (17): C1QB, SLC6A12, SLC22A1, LYPD6B, RAPGEF4, LRP2, FGF7, DUSP4, THBS4, MGP, S100A6, CEACAM6, CDO1, CLDN4, CLDN11, DXO, GPLD1

Column: 12920_2019_586_MOESM8_ESM.xlsx-gene_by_patient-Unnamed_62
Caption: different sizes of differentially expressed genes for different patients (Fig. 4a and Additional file **8**)  Additional file 8: Table S7. IDASeq analysis
Genes (17): ADAM23, ADAMTSL3, TMTC1, COL6A2, GPR155, PTGIS, MMP2, SLC22A1, SPTBN5, VIL1, RNF17, BAALC, HCN3, DNAH11, ITGB8, ITGA11, SSTR2

Column: 12920_2019_586_MOESM8_ESM.xlsx-gene_by_patient-Unnamed_63
Caption: different sizes of differentially expressed genes for different patients (Fig. 4a and Additional file **8**)  Additional file 8: Table S7. IDASeq analysis
Genes (17): MTMR7, DDR1, MYOF, PFKFB3, HGF, POLB, VCAN, PWWP3B, TSPYL6, SYT13, INHBE, PRELP, PACSIN1, TSC22D3, ARG1, ACSL6, CLDN2

Column: 12920_2019_586_MOESM8_ESM.xlsx-gene_by_patient-Unnamed_64
Caption: different sizes of differentially expressed genes for different patients (Fig. 4a and Additional file **8**)  Additional file 8: Table S7. IDASeq analysis
Genes (16): PKLR, TRIM55, SAA1, CXCL12, GSPT2, SFRP4, USP9Y, F2R, MASP2, NEU4, ODAM, RASEF, PFKFB4, SLIT3, MAGEA4, FAM110C

Column: 12920_2019_586_MOESM8_ESM.xlsx-gene_by_patient-Unnamed_65
Caption: different sizes of differentially expressed genes for different patients (Fig. 4a and Additional file **8**)  Additional file 8: Table S7. IDASeq analysis
Genes (17): NECTIN4, HPD, ITGB2, SP140L, CPNE8, FAP, GDAP1, SEMA6A, IMPDH1, CFAP126, KRT7, PTPRH, CFTR, ERBB2, ABCA2, SERPINF2, G6PC1

Column: 12920_2019_586_MOESM8_ESM.xlsx-gene_by_patient-Unnamed_66
Caption: different sizes of differentially expressed genes for different patients (Fig. 4a and Additional file **8**)  Additional file 8: Table S7. IDASeq analysis
Genes (17): SEMA6A, HAO1, F7, SYT14, SLC22A10, PDE4B, IL33, RNF157, CYP26B1, SLC13A5, CAMK1D, MYOF, MMP9, EPHA2, HPN, ACTA2, CNTN4

Column: 12920_2019_586_MOESM8_ESM.xlsx-gene_by_patient-Unnamed_67
Caption: different sizes of differentially expressed genes for different patients (Fig. 4a and Additional file **8**)  Additional file 8: Table S7. IDASeq analysis
Genes (14): ELAPOR2, MICALL2, MDFI, ADAMTS12, PROM1, RGS7BP, PTN, MS4A1, PRTFDC1, PRSS35, LIFR, ZFP36, PREX2, SLC22A9

Column: 12920_2019_586_MOESM8_ESM.xlsx-gene_by_patient-Unnamed_68
Caption: different sizes of differentially expressed genes for different patients (Fig. 4a and Additional file **8**)  Additional file 8: Table S7. IDASeq analysis
Genes (17): HAO2, LIFR, SMIM19, CA12, MELTF, POF1B, GNAI1, IGSF8, MYL9, GABRA2, IGFBP1, FBN3, CDH11, ANXA13, SLC27A2, CD44, ISLR

Column: 12920_2019_586_MOESM8_ESM.xlsx-gene_by_patient-Unnamed_69
Caption: different sizes of differentially expressed genes for different patients (Fig. 4a and Additional file **8**)  Additional file 8: Table S7. IDASeq analysis
Genes (17): DNM1, C8B, HJV, ALDH1A3, SMARCA4, NR4A2, CYP39A1, CLCA1, TAT, CSMD1, STEAP4, LRRC32, THBS2, ITIH5, ATF5, SLC6A8, RPL7

Column: 12920_2019_586_MOESM8_ESM.xlsx-gene_by_patient-Unnamed_70
Caption: different sizes of differentially expressed genes for different patients (Fig. 4a and Additional file **8**)  Additional file 8: Table S7. IDASeq analysis
Genes (17): CEMIP, SACK1H, HSD17B13, MRC2, BCL2L15, APLNR, AEBP1, CDH18, MMP9, TAT, SERPINE2, RGS4, PTGIS, PROS1, FCGR3B, EPHA1, MYRIP

Column: 12920_2019_586_MOESM8_ESM.xlsx-gene_by_patient-Unnamed_71
Caption: different sizes of differentially expressed genes for different patients (Fig. 4a and Additional file **8**)  Additional file 8: Table S7. IDASeq analysis
Genes (17): CDHR2, ITGA6, TM2D3, GRAMD1B, DPYSL3, ENO2, JAKMIP3, SOX9, SRPX, EMILIN1, IFI44L, ZNF300, PID1, VGLL3, MCOLN3, SCGN, DMBT1

Column: 12920_2019_586_MOESM8_ESM.xlsx-gene_by_patient-Unnamed_72
Caption: different sizes of differentially expressed genes for different patients (Fig. 4a and Additional file **8**)  Additional file 8: Table S7. IDASeq analysis
Genes (17): SERPINA12, PKP3, CHRNA9, SYBU, SYNPO2, COL3A1, PKIA, PDZK1IP1, MT2A, TEKT4, EMILIN1, EVA1A, EDIL3, CDH6, CPAP, IL27RA, CFHR1

Column: 12920_2019_586_MOESM8_ESM.xlsx-gene_by_patient-Unnamed_73
Caption: different sizes of differentially expressed genes for different patients (Fig. 4a and Additional file **8**)  Additional file 8: Table S7. IDASeq analysis
Genes (16): MPP1, RBMS3, CRIM1, ITGBL1, COL27A1, CGNL1, PRG4, SFMBT2, SLC44A5, BCL2A1, TTPA, DPYSL3, SPOCK1, LIMCH1, MYO18B, ADAM23

Column: 12920_2019_586_MOESM8_ESM.xlsx-gene_by_patient-Unnamed_74
Caption: different sizes of differentially expressed genes for different patients (Fig. 4a and Additional file **8**)  Additional file 8: Table S7. IDASeq analysis
Genes (16): CDO1, NXT2, MLPH, FGF2, TAT, ACSM2A, PLXNA4, COL10A1, HOMER1, SLIT2, ANKRD33, COL5A1, CCL20, PREX2, DAO, SLC6A1

Column: 12920_2019_586_MOESM8_ESM.xlsx-gene_by_patient-Unnamed_75
Caption: different sizes of differentially expressed genes for different patients (Fig. 4a and Additional file **8**)  Additional file 8: Table S7. IDASeq analysis
Genes (16): OAT, PAPLN, CHP2, TGM3, SFN, PGC, USH1C, NEBL, HTRA1, WLS, LAMB2, SULF1, MATN2, TRIM22, TMEM144, CRHBP

Column: 12920_2019_586_MOESM8_ESM.xlsx-gene_by_patient-Unnamed_76
Caption: different sizes of differentially expressed genes for different patients (Fig. 4a and Additional file **8**)  Additional file 8: Table S7. IDASeq analysis
Genes (16): TMC5, ACSM5, CPN1, FREM2, SFRP4, KCND3, VCAN, EREG, MARCO, SLC2A9, SERPIND1, FOXP2, DYNC2H1, RASGRF1, CCL20, MAPK8IP2

Column: 12920_2019_586_MOESM8_ESM.xlsx-gene_by_patient-Unnamed_77
Caption: different sizes of differentially expressed genes for different patients (Fig. 4a and Additional file **8**)  Additional file 8: Table S7. IDASeq analysis
Genes (16): PLCH1, GGH, TRPM8, TONSL, PCOLCE, GCNT1, ARG2, RBMS3, NCF2, INHBA, GPR160, CALCRL, HAL, CDH17, ITGB4, MMP2

Column: 12920_2019_586_MOESM8_ESM.xlsx-gene_by_patient-Unnamed_78
Caption: different sizes of differentially expressed genes for different patients (Fig. 4a and Additional file **8**)  Additional file 8: Table S7. IDASeq analysis
Genes (16): NQO1, TMEM164, G6PC1, POSTN, VAT1L, CDH13, TINAG, IRS2, FAP, LUM, SLC2A3, ST6GAL2, COL9A2, ACADSB, IFI16, MAB21L2

Column: 12920_2019_586_MOESM8_ESM.xlsx-gene_by_patient-Unnamed_79
Caption: different sizes of differentially expressed genes for different patients (Fig. 4a and Additional file **8**)  Additional file 8: Table S7. IDASeq analysis
Genes (16): CRISPLD2, SAA4, TINAG, EPHA3, DCDC2, COL6A3, TDRD1, TMEM176A, RHOBTB1, PTGER4, CCN1, B3GALT5, SACK1B, CDCP1, ZBED8, CYP3A7

Column: 12920_2019_586_MOESM8_ESM.xlsx-gene_by_patient-Unnamed_80
Caption: different sizes of differentially expressed genes for different patients (Fig. 4a and Additional file **8**)  Additional file 8: Table S7. IDASeq analysis
Genes (16): MARVELD3, SLC38A4, SHISAL2B, IHO1, SLC16A3, LYSMD1, ADH4, ATP2B2, SLC5A1, BEX2, IGLL5, TNXB, CXCL10, PTPRC, CYP2A6, PKHD1

Column: 12920_2019_586_MOESM8_ESM.xlsx-gene_by_patient-Unnamed_81
Caption: different sizes of differentially expressed genes for different patients (Fig. 4a and Additional file **8**)  Additional file 8: Table S7. IDASeq analysis
Genes (16): NR1I3, GEM, GUCY2C, ANTXR1, COL5A2, PXDN, PMVK, H2BC11, DLL3, PPFIA4, TRIM31, B3GALT2, LAMA2, CYP3A4, CALB1, HSPA4L

Column: 12920_2019_586_MOESM8_ESM.xlsx-gene_by_patient-Unnamed_82
Caption: different sizes of differentially expressed genes for different patients (Fig. 4a and Additional file **8**)  Additional file 8: Table S7. IDASeq analysis
Genes (16): FGFR3, RHOH, MARCO, EMILIN1, AKR1C4, KCNJ3, PCDHAC2, METRNL, LAD1, PTGS2, MMP2, IP6K3, UGT2B7, FAAH2, UPK1B, CES3

Column: 12920_2019_586_MOESM8_ESM.xlsx-gene_by_patient-Unnamed_83
Caption: different sizes of differentially expressed genes for different patients (Fig. 4a and Additional file **8**)  Additional file 8: Table S7. IDASeq analysis
Genes (16): BGN, BDH1, DACT2, IGFBP7, C9, TMPRSS4, PRPS1, SMPD3, TNS1, C11orf96, ERICH5, MXRA5, CCDC80, ANO1, CYBRD1, CHAMP1

Column: 12920_2019_586_MOESM8_ESM.xlsx-gene_by_patient-Unnamed_84
Caption: different sizes of differentially expressed genes for different patients (Fig. 4a and Additional file **8**)  Additional file 8: Table S7. IDASeq analysis
Genes (15): CLDN7, PNPLA3, SLC25A44, C4B, HAMP, PNCK, ZNF525, ARRDC4, AHSG, PLPP2, NPY1R, CPE, FHOD3, MBOAT4, DCN

Column: 12920_2019_586_MOESM8_ESM.xlsx-gene_by_patient-Unnamed_85
Caption: different sizes of differentially expressed genes for different patients (Fig. 4a and Additional file **8**)  Additional file 8: Table S7. IDASeq analysis
Genes (16): TIMP2, TMC5, TIMP1, MEP1A, UNC13C, COL11A1, DIAPH3, NEDD9, ENPP3, MCOLN3, AGPAT2, IL1B, SMLR1, LPAR1, MMRN1, OCLN

Column: 12920_2019_586_MOESM8_ESM.xlsx-gene_by_patient-Unnamed_86
Caption: different sizes of differentially expressed genes for different patients (Fig. 4a and Additional file **8**)  Additional file 8: Table S7. IDASeq analysis
Genes (16): NR1H4, GLYAT, TESC, SLC2A1, PLXDC2, UGT2B11, COL16A1, PKHD1, PLPPR4, ATRNL1, PPP4R4, PODN, PTPN13, CYP3A4, AGPAT4, HSD11B1

Column: 12920_2019_586_MOESM8_ESM.xlsx-gene_by_patient-Unnamed_87
Caption: different sizes of differentially expressed genes for different patients (Fig. 4a and Additional file **8**)  Additional file 8: Table S7. IDASeq analysis
Genes (15): CXCL6, TINAG, SLC6A1, B3GNT3, INHBE, PCSK5, HMGA2, BOC, SLC22A7, DIO1, LRP2, ADAMDEC1, TCF4, PLXDC2, GABRE

Column: 12920_2019_586_MOESM8_ESM.xlsx-gene_by_patient-Unnamed_88
Caption: different sizes of differentially expressed genes for different patients (Fig. 4a and Additional file **8**)  Additional file 8: Table S7. IDASeq analysis
Genes (16): FBN1, IFITM1, ITGB8, FERMT3, CYP1B1, LOXL4, RUNX1T1, A1BG, MBL2, ISLR, CREB3L1, PCK1, CPLX2, NCK2, GGT7, SLIT2

Column: 12920_2019_586_MOESM8_ESM.xlsx-gene_by_patient-Unnamed_89
Caption: different sizes of differentially expressed genes for different patients (Fig. 4a and Additional file **8**)  Additional file 8: Table S7. IDASeq analysis
Genes (15): AKR1D1, PLEKHH2, DOCK2, CXCR4, NEMP1, CDH11, NES, PTGDS, ZBTB16, MPZ, HAL, GSTA2, MMRN1, IGFBP5, KDM5B

Column: 12920_2019_586_MOESM8_ESM.xlsx-gene_by_patient-Unnamed_90
Caption: different sizes of differentially expressed genes for different patients (Fig. 4a and Additional file **8**)  Additional file 8: Table S7. IDASeq analysis
Genes (15): INAVA, AGR2, ELF5, CCN1, FER1L6, ZPLD1, AKR1B15, CD53, TRPM8, PGM5, SLC19A2, ZBTB16, MCOLN3, PDE1A, CDH26

Column: 12920_2019_586_MOESM8_ESM.xlsx-gene_by_patient-Unnamed_91
Caption: different sizes of differentially expressed genes for different patients (Fig. 4a and Additional file **8**)  Additional file 8: Table S7. IDASeq analysis
Genes (16): HK2, CYP2E1, G0S2, SRGN, SGPP2, FSTL5, BCAT2, DUOX2, TIMP1, KIF22, IGFBP7, TMEM200C, PBX1, PRELP, AKAP12, CNR1

Column: 12920_2019_586_MOESM8_ESM.xlsx-gene_by_patient-Unnamed_92
Caption: different sizes of differentially expressed genes for different patients (Fig. 4a and Additional file **8**)  Additional file 8: Table S7. IDASeq analysis
Genes (16): CTSK, SLC6A2, SDCBP2, TEX15, ETV1, PRSS23, SHE, ARMCX3, ANGPTL8, SLC16A6, TRABD2A, CAPG, CFTR, PDZK1, IL10RA, SERPINA11

Column: 12920_2019_586_MOESM8_ESM.xlsx-gene_by_patient-Unnamed_93
Caption: different sizes of differentially expressed genes for different patients (Fig. 4a and Additional file **8**)  Additional file 8: Table S7. IDASeq analysis
Genes (16): ARL14, SALL4, COL15A1, SPTBN2, ALDH1L2, MUC20, SOCS3, CXCL6, GULP1, FAM13A, PDZRN3, LAMA2, C9, GPR88, FOSL2, PGLYRP2

Column: 12920_2019_586_MOESM8_ESM.xlsx-gene_by_patient-Unnamed_94
Caption: different sizes of differentially expressed genes for different patients (Fig. 4a and Additional file **8**)  Additional file 8: Table S7. IDASeq analysis
Genes (16): TTLL4, PLEK, ADAMTS6, PLCD3, ANK3, TIMP3, HSD17B6, PANX2, MCM10, GUCY1A1, RGS1, ARHGAP18, TNFSF14, IL17RE, SSTR2, APOM

Column: 12920_2019_586_MOESM8_ESM.xlsx-gene_by_patient-Unnamed_95
Caption: different sizes of differentially expressed genes for different patients (Fig. 4a and Additional file **8**)  Additional file 8: Table S7. IDASeq analysis
Genes (16): FCGR3A, TACR3, UGT3A1, EPB41L1, PROM1, ERBB2, CYP1A2, CLEC5A, CLGN, CDC45, CCDC9B, DNAH2, COL4A4, CRP, KLHL34, HOGA1

Column: 12920_2019_586_MOESM8_ESM.xlsx-gene_by_patient-Unnamed_96
Caption: different sizes of differentially expressed genes for different patients (Fig. 4a and Additional file **8**)  Additional file 8: Table S7. IDASeq analysis
Genes (16): SOBP, PCSK5, HLA-DRB1, IRF6, NID2, EPHA1, CXCL12, ALDH1A3, ZSCAN18, SDHC, CYTIP, EDIL3, C8B, TUBB2A, PXDN, ANGPTL8

Column: 12920_2019_586_MOESM8_ESM.xlsx-gene_by_patient-Unnamed_97
Caption: different sizes of differentially expressed genes for different patients (Fig. 4a and Additional file **8**)  Additional file 8: Table S7. IDASeq analysis
Genes (15): SLC22A15, TMEM144, RNF130, NR2F1, TMC4, PIPOX, FCER1G, CYP4F2, COL12A1, MTCL1, EGR2, CYP2C8, MOCS1, COL5A1, KIRREL1

Column: 12920_2019_586_MOESM8_ESM.xlsx-gene_by_patient-Unnamed_98
Caption: different sizes of differentially expressed genes for different patients (Fig. 4a and Additional file **8**)  Additional file 8: Table S7. IDASeq analysis
Genes (15): NDUFAF6, SLCO1A2, FMO3, TMEM47, ANTXR1, SMOC2, MEGF6, WNK3, EMILIN1, IFI27, ARMCX3, OBSCN, STXBP1, CD99L2, STC1

Column: 12920_2019_586_MOESM8_ESM.xlsx-gene_by_patient-Unnamed_99
Caption: different sizes of differentially expressed genes for different patients (Fig. 4a and Additional file **8**)  Additional file 8: Table S7. IDASeq analysis
Genes (15): HSD17B14, F13B, GGT5, SERPINA4, THBS2, GALNT5, ESCO2, TENM2, CYP1B1, LTBP1, CDCP1, CECR2, MLLT3, SPX, MASP2
